Gene lists read by software from the paper's tables and supplementary files (Rummagene). Names were converted to human gene symbols, whatever the organism studied; row order is not kept.

Genes (6): UBE3A SHANK3 TBL1XR1 FMR1 TCF4 MECP2
Column: 13023_2024_Article_3083.nxml-Table_4-Gene

Paper: PMC10880200
